Paper: PMC10243801
Source: Rummagene, which extracts columns of genes from supplementary tables. Genes are given as human symbols even where the study used another organism, and not in the table's order.

Column: jciinsight-8-167731-s153.pdf-2-Biomarker
Caption: Supplemental data
Genes (8): HAVCR1, CCL2, TNFRSF1A, CHI3L1, UMOD, IL18, LCN2, TNFRSF1B
